Paper: PMC4090043
Gene lists read by software from the paper's tables and supplementary files (Rummagene). Names were converted to human gene symbols, whatever the organism studied; row order is not kept.

Column: bctt-6-081.nxml--Gene
Caption: genes in the Curtis breast cancer dataset (Table 1). The results are summarized in **Table 5**  Relationship between ADAMs expression and disease-specific survival in 1,545 breast cancer patientsADAM2ADAM7ADAM8ADAM9ADAM10ADAM11ADAM12ADAM15ADAM17ADAM18ADAM19ADAM22ADAM23ADAM28ADAM33
Genes (15): ADAM8 ADAM15 ADAM18 ADAM33 ADAM9 ADAM22 ADAM11 ADAM12 ADAM19 ADAM2 ADAM7 ADAM28 ADAM17 ADAM10 ADAM23
